Paper: PMC8231453
Source: Rummagene, which extracts columns of genes from supplementary tables. Genes are given as human symbols even where the study used another organism, and not in the table's order.

Column: jcr-19-213-s6.xlsx-CoreCircadianGenes-Gene
Caption: Results of all candidate genes in the three pathways and the 108 genes genome-wide with p-value < 0.05
Genes (16): NPAS2, RORC, NFIL3, CRY2, NR1D1, CIART, BMAL1, CRY1, PER1, HLF, DBP, PER2, TEF, BHLHE41, PER3, CLOCK

Column: jcr-19-213-s6.xlsx-KEGG_CELL_CYCLE-Gene
Caption: Results of all candidate genes in the three pathways and the 108 genes genome-wide with p-value < 0.05
Genes (118): HDAC1, YWHAH, PRKDC, CDKN1C, RAD21, E2F2, TGFB1, MDM2, CUL1, SMC1A, CDK1, CDC25A, CDC14A, MAD1L1, YWHAG, STAG1, ANAPC5, MCM7, CDC27, TFDP2, SMAD2, CDC23, TGFB3, TGFB2, CDKN2B, MCM3, CHEK2, CCNH, GADD45A, CCND2, WEE1, MCM5, SMAD3, BUB1, YWHAQ, CREBBP, RBL2, ANAPC2, ORC1, YWHAB, MAD2L1, ORC3, CDK6, PLK1, CDK7, E2F1, SFN, CDC16, ATR, CDC14B, ANAPC11, CDC45, CDKN1B, BUB1B, ANAPC4, E2F5, TP53, CHEK1, CDKN2A, TFDP1, GADD45G, CDKN2C, CDC20, CDKN2D, CCND1, CCND3, ORC4, PTTG1, SKP2, ORC6, SMAD4, STAG2, ABL1, TTK, GSK3B, ANAPC13, ANAPC7, ESPL1, CDC26, BUB3, MCM6, GADD45B, YWHAZ, CCNE2, RBL1, CDC25B, SKP1, CCNE1, MCM2, RB1, HDAC2, CDK2, SMC3, MAD2L2, PCNA, FZR1, DBF4, ORC5, MCM4, MYC, CDK4, CCNB2, CDKN1A, RBX1, ANAPC10, E2F3, ANAPC1, E2F4, YWHAE, ATM, ZBTB17, ORC2, CDC7, PKMYT1, CDC6, CCNA2, EP300, CCNB1

Column: jcr-19-213-s6.xlsx-KEGG_HOMOLOGOUS_RECOMBINATION-Gene
Caption: Results of all candidate genes in the three pathways and the 108 genes genome-wide with p-value < 0.05
Genes (25): SSBP1, TOP3A, RPA1, RAD50, RAD54B, RPA3, POLD1, NBN, RPA4, RAD51B, POLD2, RAD54L, POLD3, MUS81, MRE11, BRCA2, RAD51C, RAD52, XRCC3, TOP3B, POLD4, RAD51D, XRCC2, BLM, RPA2

Column: jcr-19-213-s6.xlsx-Genes_with_P_0_05-Gene
Caption: Results of all candidate genes in the three pathways and the 108 genes genome-wide with p-value < 0.05
Genes (64): MMUT, SLC46A2, CLDN4, RBM8A, HSPA1B, RADX, CHP2, GAPDH, TMEM8B, MLLT11, KLF8, HSP90AA1, ZNF548, TAS1R3, CCNL2, MYOZ1, ARAP2, UNC79, TMPRSS11F, TENT5B, TVP23A, CYP1A2, WEE1, MRPL15, THOC2, TMEM80, CYP2J2, PER3, DNAJA4, GSG1, ZGRF1, DYDC2, ZNF562, TBCD, DENND4C, LRTOMT, TDRD3, FKBP4, CD99, ZDHHC9, MYO9A, ETNK2, DENND11, MRPL49, SLC7A14, FZD7, STAMBP, AGPAT5, DUSP19, DNAI4, PATE2, PRELID3B, CSRP1, EYA2, AMFR, CYP3A4, CCDC27, ETV4, DHRS3, PLEKHA6, CIART, ST8SIA5, CDC42, PALS1
